Paper: PMC10760959
Source: Rummagene, which extracts columns of genes from supplementary tables. Genes are given as human symbols even where the study used another organism, and not in the table's order.

Column: jci-134-166740-s042.xlsx-Fig_1C-Gene_ID
Caption: Supporting data values
Genes (240): AARS1, ABCA1, ACTA2, ACTB, ACTC1, ACTG1, ACTG2, ACTN1, ACTN4, ADAR, AEBP1, AHNAK, ANKRD17, ANXA2, AP1B1, APOA1, APOA2, ATM, C3, CAND1, CAPRIN1, CCT7, CENPF, CHD4, CLTC, CLU, CNN3, CNOT1, COL12A1, COL6A2, COL6A3, COPA, COPB2, COPG1, CSDE1, CSF1R, CTNNA1, CTNNB1, CYFIP1, DDB1, DDX24, DDX3X, DDX5, DDX60, DHX38, DHX9, DNMT1, DOCK10, DOCK2, DOCK7, DOCK8, DPYD, DPYSL3, DSP, DST, DYNC1H1, EEF2, EFTUD2, EHD2, EIF3C, EIF3CL, EIF4A3, EIF4G1, EIF4G2, EMC1, EPB41L3, EPS8, EPSTI1, ETS1, EWSR1, FASN, FERMT3, FGA, FLNA, FLNB, FMNL3, FN1, FUS, GTF2I, H1-4, H2AC14, HDLBP, HECTD1, HELZ2, HIF1A, HLA-A, HLA-B, HLA-C, HLA-DQA2, HLA-E, HNRNPA1, HNRNPK, HNRNPL, HNRNPR, HNRNPU, HSP90AA1, HSP90AB1, HSPA1A, HSPA4, HSPA8, HSPG2, HUWE1, IARS1, IFI16, IFI6, IFIT1, IPO8, IQGAP1, ITGAV, ITGB1, KDM5B, KHDRBS1, KRT18, KRT19, KRT7, KRT8, LAMB1, LAMB2, LMNA, LONP2, LSP1, MACF1, MAGED2, MAP4, MARCKS, MMP11, MORF4L1, MTOR, MTREX, MUC5B, MX1, MX2, MXRA5, MYH9, MYLK, MYO10, MYO1B, MYO1C, NAV1, NCOR2, NOP56, NRDC, NUCLEOLIN, NUMA1, NUP160, NUP210, OGT, PALLD, PARP14, PARP4, PCBP1, PCNA, PDCD6IP, PI4KA, PLEC, PLIN2, PLXNB2, POSTN, PPFIBP1, PPP1CB, PPP2R1A, PREX1, PRKDC, PRPF8, PRRC2C, PSMD2, PTBP1, PTPN6, PTPRZ1, QRICH1, RACK1, RANBP2, RB1, RBBP7, RBM14, RBMX, RBMXL1, RNF213, RPN1, RPN2, RPS7, RRBP1, SEC16A, SEC31A, SEL1L, SERPINH1, SF3B1, SF3B3, SIGLEC1, SIPA1, SLC39A6, SMARCA2, SMARCA4, SNRNP200, SON, SPTAN1, SPTBN1, SRRM2, STAB1, STAG2, STAT1, STAT2, STAT3, STAU1, STT3A, SUPT6H, SVIL, SYNE1, SYNE2, TAP1, TCAF1, TLN1, TNKS2, TNS1, TPM2, TPM4, TRRAP, TUBA1A, TUBA1B, TUBB, TUBB4B, TXNIP, UBR2, UBR4, UBR5, UPF1, USO1, USP9X, UTRN, VCAN, VIM, VIRMA, VPS13C, VWF, WDR1, XPO1, XRCC5, YWHAH, ZC3HAV1, ZNFX1

Column: jci-134-166740-s042.xlsx-Fig_3C-Source_gene
Caption: Supporting data values
Genes (10): ABCC11, COL11A1, ITIH6, MAGEA1, MAGEA11, MAGEA12, MAGEA2B, MAGEA4, MAGEA6, MAGEA9

Column: jci-134-166740-s042.xlsx-Fig_4B-Source_gene
Caption: Supporting data values
Genes (17): ABCC11, CDKN3, CENPE, CENPF, COL10A1, COL11A1, CST5, CYP4Z1, ERBB4, KNL1, LRRC15, MKI67, PRAME, SKA1, TFAP2B, TTK, UHRF1

Column: jci-134-166740-s041.xlsx-Supplementary_Table_5-Gene
Caption: Supplemental table 5
Genes (26): ABCC11, CDKN3, CENPE, CENPF, COL10A1, COL11A1, CST5, CYP4Z1, ERBB4, ITIH6, KNL1, LRRC15, MAGEA1, MAGEA11, MAGEA12, MAGEA2B, MAGEA4, MAGEA6, MAGEA9, MKI67, OTUB1, PRAME, SKA1, TFAP2B, TTK, UHRF1
